Paper: PMC4136512
Source: Rummagene, which extracts columns of genes from supplementary tables. Genes are given as human symbols even where the study used another organism, and not in the table's order.

Column: v1.xml-Table_2-Unnamed_0
Genes (6): CKB, CKM, SLC6A8, SDHA, EEF2, CKMT2
